Gene lists read by software from the paper's tables and supplementary files (Rummagene). Names were converted to human gene symbols, whatever the organism studied; row order is not kept.

Genes (314): GINS1 NEK2 RNF207 MRE11 CHCHD10 CNR2 MARK2 DIXDC1 ECSIT RHNO1 TAF1B CENPE FLVCR2 SKIC2 PLAA CTPS2 DHRS4 CASZ1 RNF41 INPP5F NLGN1 RMI2 GTF3C1 LMX1B MICAL1 TTBK1 BIRC5 SLC25A46 POFUT4 NSUN3 PHF14 STK39 UBE2S PEBP1 HELLS UTP20 KLHL40 ATAD5 CHEK1 NUP155 CMTR1 PECR NAA40 DUSP3 TARBP2 FRAS1 HGS VPS13C NR5A2 CD101 ORMDL3 DNA2 ANAPC1 GDE1 TENM4 MYBPC3 OSR1 LRRC7 SLC39A10 TSKU ERI1 HARS2 GPSM2 DNMT1 AFAP1 USH1C ESPL1 VAMP3 E2F7 LEPROTL1 SMARCAL1 NDC80 MRS2 AP2B1 RIMS2 ACD SENP2 POSTN LIAS GLDC SMARCD3 APOLD1 TXN2 MELTF GART EMX2 PTN MYO18A DGKZ SNF8 ELAC2 CENPC S100A14 HJURP FBXO5 BMPR1B BRSK2 COX18 RNF216 VPS33A EZH2 PNPO ABCC8 ABCG1 SPATA18 CPOX BRPF1 C1QL1 GRIP2 TARS2 CDK5RAP3 GNRH1 TUSC2 PRICKLE1 BIN1 AASS POLA2 DES ROMO1 ATP8A2 PPIA CHDH DHODH PTK7 RARA DIABLO WDR18 EED ROBO2 PENK KIRREL3 BAP1 ISY1 RAD51 MPI TTLL1 COA6 CAPN10 MCM2 TSC2 CACNA1C RTEL1 MTF2 AQP1 POLB CDKN1C DPYD CARS2 SLC25A4 CHD1L CDK2 SFPQ SOX13 LARS2 RFT1 ACOT7 GAMT SHMT1 NECAB3 IGF2BP1 EFCAB7 GAPDH SLIT3 ACP5 FBLIM1 MTG2 SDHAF3 AARS2 EFNB2 TRMT10C IRX1 TPH1 CAPN3 SYNC SNRPE PCYOX1L RRM2B PFKM NHP2 PDE1A DDX11 SALL1 FGF14 PDXP CEP131 ARFGEF1 GPX4 PCBP4 CYP4A22 PCNA NOL9 PCNT MAP1B ARHGAP35 STAT5B TRIP13 QPRT WDR70 TNFRSF13C BUD23 PLS1 TBK1 IDI1 BSN JAG2 RBL1 RPE IGBP1 WNT11 ARHGEF1 GMPR RRP8 CCNF BLM MVB12B PI4KA CAV3 AHCY E2F8 MTFMT DVL3 CD226 EIF2AK1 DOK5 USP16 NRK PHACTR4 TGS1 GFUS CELSR3 POR POP1 FASTKD4 DMGDH E4F1 BMF ATG16L1 TSPAN13 CHST11 TK1 DHCR7 GMNN MZT1 CALCRL SPG11 FDFT1 PRKCB PRIMA1 KPNA2 TRNT1 TIA1 NCAPH SLIRP TLL2 POLQ RAP2C TSEN2 MTCL1 CCDC66 ADORA2A E2F3 HASPIN DCXR BBS2 MAK SPART MRNIP GNG11 RFLNB PUS7 ERBB4 SLC5A6 HACD1 PHEX CEP192 MTIF2 RBM24 PIGB TMEM201 TENT2 PLK4 ZPR1 UQCRQ DAGLB MTBP UROS MFSD2A DIS3L2 ACTL7A UBA6 KANK1 APELA TERF2 PGAP3 INSIG1 NOB1 COPS9 CCDC69 CEP250 ACADS MEF2C SAPCD2 NTHL1 EIF2AK4 MYMK DLL4 RHEB CCNA2 NFX1 MSH6 FASTKD2 COQ7 BECN1 POPDC1
Column: 12864_2025_11363_MOESM2_ESM.xlsx-Module_3-Gene

Genes (2255): ADAMTS2 STARD10 TMEM47 PPP1CC CALCR ATP5MC2 GNMT IQCE PHIP PRPF38B ZNF821 ADAP2 PRKG1 POLR2C CCDC59 CREBRF MRPS33 EIF3I NDUFS8 PSMD7 DNAJC19 LSM3 CTTN WNT5B DRC11 COX7A2 COPB2 PPP1R7 GJD2 RNASEH2B COL19A1 TCP1 GDI2 SLK JAG2 DKC1 MKI67 ANAPC15 EPN2 PTGES3 SNRNP27 MRPL40 VPS4A IK DCAKD ZFAND6 ZEB2 CTNNA1 TMEM9B RALA HSPBP1 CDC26 FXYD6 AKAP8L AOAH THOC5 SUPT4H1 PCNT LTBP2 KCTD5 ADAMTS8 MEF2A SMIM20 DAZAP1 ADRB2 RANBP1 PPP1CA CELF1 EIF2S3 ARPP19 RERE VPREB3 WAPL YPEL1 PTPRS ZNF644 PRDX4 CCDC25 NHSL1 ZC3H15 ZFP36L2 NAA20 COX7A2L SRPK2 PNO1 THUMPD3 PTX3 KIF1B CRB1 CNP LAMP1 SORCS2 HTRA1 NDUFA5 ENPP3 SMARCA4 B4GALT2 TNIK MRPL32 DNAJC3 IRX2 PDCL3 RAB9B LFNG NDUFV3 APOBEC2 EBAG9 PRR7 NDUFA6 KCTD4 ARPC4 RNF128 NPY1R ROCK2 METTL5 SRF BUD31 NCKAP1 MYBPH COL13A1 CALD1 PRPF6 ZAR1L MEF2D CCDC92 ARL6IP1 TEAD1 SSR2 PLEKHA7 PSMC1 ETFA BEAN1 DIO2 QPRT TSC22D1 GALNT16 SHOC1 TOM1L2 ARHGAP32 NTF3 MAP6D1 PCDH15 MRPL51 AMOTL2 CACNG1 CWC27 DNAH5 OTUB1 MRPL13 SPCS1 UBE2V1 PSMA1 MAP1LC3A UQCRB DCN PSMB3 BEND6 TIA1 PCMT1 CYP4F11 RFXANK SEPTIN6 ADAMTS1 SH3GL2 MRM3 CREBBP DNAJA3 PIEZO1 CDH12 ALPK3 RPN2 CD47 DCTN3 PTGFRN RUVBL1 LAMP2 NDUFB10 UBE2L3 ATP2B4 FBN2 EIF4EBP2 ITGA6 RPL14 MGLL TGFBR2 MKRN1 IMMT CWC22 DDX27 LRIG1 ACAT1 ERP29 GRB2 LRBA RUNX1T1 WDR20 C1S SLC16A4 NCBP2 ARHGAP20 TPM2 PSMD13 CD7 CAB39 YWHAZ DDX17 ITM2B KCMF1 MAP4 PALLD DMRT2 ID1 CCT6A TOB2 RAB20 KBTBD12 PSMC5 TRIM55 GCDH PHRF1 A4GALT CNOT9 CTNND1 TDG FRMPD4 TSPAN10 CA8 THUMPD1 ABCE1 NFYC THRAP3 PPA1 OTOR MID1 LYPLA1 MRPL28 CKMT1A INHBA USP6NL SLC35A4 ACTR6 TBL1X SACS PFDN4 ZNF706 SLC38A4 ABL1 SPTB DDX18 JAKMIP3 FTSJ3 PRKAR2A F8A3 TMEM59L MBNL1 C1QTNF2 COL6A1 WLS LRRC17 RAB12 CA6 COPS4 LARP1 IRF2BP2 AOC1 EXOC1L CHCHD1 GPR68 AKAP6 STAU1 NAP1L4 MAPRE1 NDUFS5 TIMM44 VWA3A ELL CHRND DAPK2 COL15A1 FSBP CORO2B HSD17B12 SMARCD3 NFAM1 PLXNA1 IL1RAPL1 UPF2 ATXN2 ANO6 PIGBOS1 EGR3 NOC2L CTR9 OGN MTCH2 SRPRA MAFK EIF3L MMP16 ANKRD12 GLOD4 SLC1A6 DDOST RTN4RL2 RBM5 HDAC2 CEBPZ FYTTD1 PRELID1 GTF3C6 HNRNPD EIF4E SLC35D2 PALM2AKAP2 FNDC5 MAN1C1 CHMP6 EGLN1 ZMPSTE24 MLF2 MGA KNOP1 ETF1 FAF1 SPATA22 PPL GRPEL1 SIPA1L2 FAM149A SLC25A33 PDE4B TTYH3 HSPB2 HSPA9 AMD1 CAMKK1 UBE2K MAPK1IP1L TUBA4A DENND2C TSPAN3 PHC2 HSD3B7 ARL6 SNF8 CASC3 TEX10 VWA1 ABL2 FRG1 ATP2A2 SLC12A4 GUCA1C CDH13 EIF4E1B PHF20L1 EGFR RBM17 DNAJC7 ARSD CFL2 MED28 MRPL33 GPBP1L1 TUBB2B DCTN6 BPIFB6 PLPPR4 ARMC7 CDC42 IGFBP5 ITGA8 RC3H1 TAF3 CXCL14 PNRC2 SMAP1 MRPL55 NIPSNAP2 MAP2K2 NEK5 PRPF8 CTCF RAB14 INKA1 IGFBP2 CSNK2A1 NDUFS2 RYR2 WFDC1 SYNE2 SUCLG1 STOX2 CDH18 DAP3 FSCN2 GIT2 TIMM10 HS3ST2 MXRA5 PPP4R2 PLPP2 MSANTD1 MUC2 MRPS15 UQCR11 MRPL18 ZBTB32 NNT SLC2A2 ARL6IP5 PTMS EHMT1 BABAM1 DLX2 LRRFIP2 TRIAP1 ZBTB41 SOCS3 UBE2D2 LPAR1 KCTD3 NAA40 PHF3 GMPR ITGB1BP2 SNRPA1 ELOF1 ATL2 NDUFC2 SNCG FAM53A FXR1 SLC35B1 SYNC TOMM34 TMPO IL17D HOXC6 AGRN ASPNAT KMT2E LLPH ACBD3 MRPS11 TCF3 TM4SF1 PPP6R3 SOX11 GAREM1 PFDN1 CD74 CDH15 CARS1 MN1 SUCLA2 CWH43 ATP6V1E1 CANX REST IFFO1 CAPRIN1 PAFAH1B1 PDHA1 SSRP1 EFTUD2 CSDE1 CAP1 BPTF DRC1 SERINC1 MRPL58 STAG1 RECK NRXN1 PTGDS POLR1F ETV3 NDUFAF3 TPP2 RPRD1B WDR36 CEP350 ATP6V1D KREMEN1 PALMD RAD23B GTF2F2 TM9SF3 FKBP4 PSPC1 AHCY EDF1 POLR2F TAC3 NDUFB5 TMEM141 MRPS16 TFDP2 PSMD14 DNAJC8 PDLIM3 TRMT1L CHAD CCT2 NBEAL2 PIN4 RHOB SUB1 AIFM1 MAPK10 EIF1B ALDH1A3 RAX PTPN14 SOCS1 CCDC88C AVPR1A RBM26 UQCRC1 CSNK1A1 MRPS12 PRDX6 MYCL NSA2 MRPS21 SLC2A5 WBP4 NDUFV1 FGFR1 USP47 CAMTA1 KIF3A PHACTR2 GTF2A2 GPR20 ZFX BSX KLHL31 MYOD1 SETD7 EIF4H NDUFAF8 KIAA1217 ARID4B PSMD1 COL4A3 TAX1BP1 POLR2E CAPN11 COX5A MTSS1 SDHAF2 NPY2R DNAJC2 TM9SF2 CRYBB1 ZMAT2 RNF10 NAA25 SLC24A3 RAC1 RPE ADAMTSL2 SNW1 WBP1 CHCHD3 SNTG1 TNNC2 TRAF3IP3 LRRTM4 RAPSN PLAU ARL8B NSRP1 TAF13 CCNI2 LOX IDH3A TIMM23B GRIK3 CREB3L2 ABCC5 RAG1 TMBIM6 KCNF1 IL10RA RCHY1 FHL3 VGLL4 MMEL1 NRIP1 RAB24 PMP22 DES DDX24 ARF1 TSPAN5 TIPE3 CEP57L1 ZFR TRPC4AP PSMD2 CACFD1 HERC1 MYLK4 VPS29 FOXO3 TPM1 MRPL21 OCIAD1 RASA1 BLCAP ATP8B4 GOT1 PKM POLR1E MAP7D1 BCHE COL4A5 ENDOD1 XRN2 AUTS2 FRMD4B COL18A1 TBL3 CHGA URI1 OXCT1 NES CSNK1E HSPE1 SDF2 MBP SLC29A1 GOLGA4 VASH2 ADA KDM1A HDLBP KRAS SFTPA2 ADAMTS15 AKIRIN2 IL34 GAL3ST1 MRPL2 MRPS5 REG4 CACYBP ARID1B PTRH2 NEMF SLTM MUSK PHAX ST3GAL1 SP3 AGBL1 PSEN1 TMEM183A ADH5 STAG2 COPS3 CCDC88A NDUFB7 SPNS3 HNRNPA0 STAC INPP4B PLPP3 C14orf132 FMO5 RPUSD3 SAFB2 SRP9 DNAJB6 SEPTIN9 CELSR1 PTPN4 CNN3 STX2 MCF2L2 VPS25 COIL PKNOX1 FHIP2B KPNB1 GLRX3 ARPC4-TTLL3 STMP1 HSBP1 USP15 GPR132 CKAP5 SOWAHD KDELR2 COMMD2 TM4SF18 TUBB2A CALHM2 PHF20 TGFB2 PSMB2 CEBPD PHF5A TNFRSF19 NFATC3 PTCHD1 GADD45A LIMCH1 FRZB INTS13 ZNF711 ZNF593 MAK16 KAT6A MRPL27 RAB32 RFC5 YJEFN3 LIMA1 HPF1 SARNP AGPS COL4A1 NDUFA7 ATP1B4 LMO4 POLR2H PPP2CA NME4 OTOG SPARC MRPL12 TSPAN18 EIF3H RAD21 SGCA HSCB PSMC6 LMAN1 NKAP AMER3 TUBAL3 LRRC72 NPY5R MYCN P4HA1 WDR43 OLA1 CRNKL1 KSR1 DYNLRB1 DBX1 EHD3 ZBED4 SFTPA1 NPM3 SRSF5 APOC3 PLIN2 PSMB7 EIF5B FN1 MYF5 DNLZ SPATA4 EXOSC2 RGS6 ARPC3 CLINT1 ARHGDIA ANKRD60 NOC3L PMEL FMC1 PDS5B DTD1 MRPL50 SYNPR NUDC RAPH1 AQR BRD7 RCC1 WNT4 BOD1 SS18 EIF3F HDAC4 DNAJA2 SH3GLB1 SF3B1 SLC25A14 RCL1 ZBTB10 NRBP1 AQP12A ACHE AKAP13 CCDC169 VWA2 ZFAND5 ANP32A MED1 PARL BIRC6 PPIL6 NARS1 PSMA6 PARP1 POU2F1 EIF3M RCOR3 MCRS1 CHD6 PRAM1 HMGN1 FOXG1 C1D RNF38 CAPZA2 TLR3 CMKLR1 SYNGR2 NONO ROCK1 COL4A2 MAPK1 SUDS3 ARL6IP4 P2RY2 SOX8 BPNT2 WIPI1 LSM6 DNTTIP2 POLE3 SMS SNAI1 SYN2 SPOPL CFD WWTR1 MYL12A KIRREL3 ODAD4 NOL10 EP300 NRARP CKB GTF2H5 UGCG HOMER1 AIMP1 PLPP7 WFDC8 ATP2B1 NDUFS3 MDK PPIH MATN4 FOXP1 CFDP1 BHMT SAP18 CHMP3 AMN XPA COPS9 ERMN BSG UBR2 PLXNC1 MPC2 EIF6 TRPC6 PFDN5 PLIN4 ARL3 FBXO9 EPB41L3 GPM6B YME1L1 SCNN1G SDK2 APLP2 BEGAIN MATR3 DOCK7 PLEKHA6 TTL PDE10A PDGFD LASP1 RSL1D1 PAX7 IL17A IDH3B UQCRQ PAPLN HRAS PAK3 MRPL30 UBL5 EBNA1BP2 HEG1 MEGF10 SEC61A1 MBNL3 CSNK2A2 SIRT1 POLE4 COQ9 BRI3 CDC42EP3 TIMCC TCF25 FREM2 SMARCB1 F9 FAM32A FKBP7 MMP11 JPT1 FBXO22 DMGDH CASZ1 COTL1 NSG1 MRPL15 NGEF EDIL3 EIF3B CPLANE2 RAP1GDS1 FNTB KCNK5 CCDC110 HSPB9 UBXN4 MYOG LAP3 MACO1 RHOJ DUSP28 EEF1E1 ATP11A NCOR1 MAGI1 LAMB4 PCOLCE2 TWNK ECM2 SNX14 PSMD9 PRRG4 PPP2R3B MRPL57 DEDD ZBTB18 TAF15 ADAMTS17 TRIM71 CSE1L PSMA4 SFRP2 SEPTIN11 MC1R UBE2Q1 CCT4 KIAA0232 MRPL17 SLIRP KHDRBS3 LUZP1 CTBP1 ZCCHC17 ACO2 PLCXD2 PPP1R9A ARHGAP25 SLC25A5 MSC NMT1 TARDBP KLC1 MRPL20 PAIP2 RAB1B SMIM11 CD164 PPP2R5A RPS27L ANPEP CHN2 ACAA2 HTR1E CEP85L SINHCAF USP38 MRPS24 FAM162A NAPA NR0B1 LAMTOR5 PDAP1 DDX42 FBLN2 TMUB1 GRAMD1B ZC3H6 GNRH1 PPP3CB API5 ADIPOQ SSBP1 PRELID3B RAD23A TSR1 KCNH6 CHRNB1 UQCRFS1 SF3B6 SURF6 KDM6A GPD1L MAPK6 CHRNA4 HPGD PPP1R2 KARS1 SPECC1L ATOH8 PCM1 NUP50 NDUFS6 MYBBP1A FLRT3 TNRC6C KLHL40 NMNAT3 LDHB FREM1 NDUFS4 MYCBP BICD2 PSAP KDM5B RBBP4 GNL2 HADH KDM3A IARS1 CDC42BPB RBM19 ICE1 GPX4 MRAS G3BP1 DDX1 RNF13 TXLNG CDK11A WNK2 SULF1 BZW1 YAF2 ROBO3 HADHA SVEP1 ALPK2 ARC AHNAK2 FEM1C KLF13 MGST3 KIDINS220 CAV1 PPP1CB GASK1B COL6A2 MLST8 KCNJ9 SRPK1 SUPV3L1 PSMA5 RPN1 SSX2IP ACAP2 FARSA NIFK RBIS USP7 ADA2 C1QTNF3 TMEM177 GTF2B TFG DNM1L ODC1 USP10 YPEL5 AGAP1 ANGPTL2 CAP2 CNTNAP1 COX14 NDUFA12 LCLAT1 LMNB1 COPE GRIA3 PDIA5 VCP SF3A2 CIAO2B PTPN2 UBE2G2 PES1 FH ARL1 DHX36 MRPS6 MANF TEKT1 HEYL KCTD2 CELA3B ANKRD50 RBMX2 PHLDB2 PFN2 SSB MRPS18C PRDX3 TFAP2C SUCO EIF3E PPIL1 SCAF11 CUL3 NKIRAS2 TGIF2 CADM1 NUDT4 TEAD3 MIDEAS VDAC1 AWAT1 FOXB1 CNOT1 PITX3 PALD1 ZRANB2 FCN2 ACTR3 AARS1 LEMD2 NTN1 AMPD3 YWHAG PBRM1 ZC3H18 SEMA6B GJB5 IPO7 CTNNA3 NUS1 EYA1 EIF4G3 NEGR1 FILIP1 DHX29 UPF3B HACD1 PANK3 EIF3J QSER1 SDHA CIMIP2A KTN1 TTYH2 ATP6V0D1 COL5A2 WDFY3 CHMP4B MPC1 NPPC DDX23 PDHX SLX9 NOP16 TRAF5 NOP2 TCOF1 LPXN DHX15 SMARCE1 PCNP SCN4B HYPK EML1 FNBP4 RAP2B BRICD5 MET GIGYF2 DYNC1LI1 SDHB PDRG1 TRIM8 OLFML3 JAM3 DAB2IP HMGN3 RBM7 SKP1 SHOX MBD5 PARVB POLR1B PARK7 MRPL43 FUBP3 WASL DDX10 SNRPC SLN PLXND1 LGALS1 PAXBP1 RASGEF1C PPP1R12A KCNIP3 LAMP3 EVA1A WIF1 CPSF6 PPP1R12B CYSRT1 RSF1 ARF4 SMYD1 CNPY2 RLIM EMC2 TP53INP1 BOK MARK3 CHRNA3 EFNB1 PARG DLL1 PXDNL LAD1 KMT5B MRPL19 LOXHD1 WASF2 MKKS PHLDA1 NIP7 VASH1 KIF5B G3BP2 MXRA7 USP14 PTEN PDE6G AIMP2 PTPRN NFKBIB GDNF DIXDC1 PSMB1 UTP15 MRPS34 USP24 TCEA1 BPIFB4 NDUFB9 NDUFA8 RWDD4 BLMH ADAM10 UBXN6 UBE2N LTO1 LRPPRC SAR1A FERMT2 AP3D1 HDGFL2 DENND2A RSRP1 ZNF292 CDC5L NUP85 SMARCA5 MIF SPCS3 ILF2 ATP5MK FAAP100 BCAP31 SYNPO2L SMAD5 ABTB3 SHISA2 XPO7 ATP5MC1 UBE2D3 ANGPTL5 NECAB3 PSPH RSBN1L TENT5C EPB41L2 KDELR3 ELOC CIB2 KIAA1755 EML4 CFAP61 GUCD1 NTNG1 NTRK3 ASB2 MTX2 KCNC1 INPP5A SNX6 ZNF254 BFSP2 HSPD1 FOXN3 MRPL16 TAB3 TESMIN LSG1 PRSS56 DPP4 VPS37B ZFAND2A ACTG1 REXO4 NOP53 DHRS4 KCNK13 SPACA1 EYA2 CAV3 C22orf39 ACP5 BMS1 CR1L MORC3 SDE2 SLC8A3 CAPN15 SCGN MRPL9 FRMD3 TMEM169 KLB SKIC8 TOMM7 RBM11 DRG2 CKS1B CBLN1 CDO1 MAPRE2 EIF3D HNRNPK IL12RB1 CCNI PSMC3 RAB26 LMOD1 SOX6 NAA15 SETBP1 COL3A1 YTHDF2 ILF3 TBL1XR1 MSN METRN PUM1 SMG6 FAM171A2 PHF14 TRPM8 TRMT61A KLC4 TPR ATIC SF3B5 PPP2R2A BEST3 ENTPD3 ENY2 POLR2L CHD9 NDUFB4 CYCS HM13 CHMP1B INSM1 ADD1 PRKCQ IMP3 GRIK4 ARB2A HIVEP1 PTPN11 VAMP2 ATP6V1G1 HSF5 WDR3 ARF6 SDHD SLC38A3 PSME3IP1 SMARCC1 SUMO3 UFC1 F2RL1 RNF144B GSC SEMA3A RIC8B RAB6A PIK3AP1 UBE2J2 MRPS31 SF3A3 PSMG4 CCT5 ETV5 SLC4A4 DLGAP4 PPFIBP1 RPL7L1 LSM12 CCDC73 IMP4 ESD TMEM203 PDGFB PLEKHM3 NIBAN2 BANF1 ELAVL2 LRG1 LAMA3 RBX1 TRAM1 DHX37 KCNJ2 PSMA2 GPD2 LINGO1 TMCO1 NUFIP1 COPS2 KRTCAP3 VAPB NDFIP1 CLDN15 POLDIP2 GTPBP4 MRPL41 CUL1 TTPA CCT7 PLLP OTUD6B UROD WNT9A NAV3 P3H2 TMEM140 ATAD3A PPP4R3B MAP4K4 YWHAB FGF22 CHRNA9 EIF4B POLR2I EP400 CCAR1 DDA1 BZW2 MGARP RALGPS2 FZD9 TXNDC17 TOMM40L TOMM70 KHDRBS1 ADGRL3 NDUFB3 DDX21 U2AF1 JPT2 DDX6 CHRNB4 MAGOH CORO1C MAK PUF60 BAG2 LYAR NDUFS7 UBAC1 TGIF1 AFG3L2 MEAF6 PEX5L VEZF1 PRR19 SYF2 RREB1 INSRR DIAPH2 XBP1 CRHR2 PTPRO PAK2 NAB2 PAPOLA NUTF2 UTP3 CARD8 SNX1 PTHLH PFKFB4 NPPA ZCRB1 NDUFB6 TRIM36 USP13 SNRPD3 ERH LRRC56 MEGF6 ARHGAP24 BATF3 DCTN2 ALDOC GABPA PSME3 IER3IP1 CAVIN1 NFATC2 COX17 ARIH1 LRIT1 SLA2 CRYAB NOTCH1 COMMD4 PSMA3 UTP6 DDB1 ITPRIP PTP4A2 MYL4 CUZD1 TBCA AK2 PRPF40A PLCD4 SLC10A4 NUCB2 BTN1A1 SEC62 SSR3 RB1CC1 GLO1 SVIL TFAM MLPH GPR158 SEC63 RGR NUDT8 EIF3G PSMA7 PPP2R2C CAMK2A ERLEC1 FKBP1C C1QBP IWS1 IMPDH2 CNR1 ANO5 RSL24D1 EIF4E2 DRC12 UPF1 KLHL41 IFRD1 TTC38 POLR1D CDK13 FRY FAM174A PRKAR1A TMEM201 NET1 DOCK5 TMEM167A PKHD1 RIC8A TMEM258 RNF20 HEY1 AMY2A DBN1 EIF2S2 CHRNA1 SRSF3 CNOT6 PIGG PSMD4 ADORA1 MTREX NDUFA10 PLEKHO1 MICOS10 RRP15 HSPB8 EI24 GCSH PHB1 PGAM1 CNOT7 MYLK2 MRPL35 THYN1 SCRIB PHPT1 NDUFA2 NDUFB8 PPP1R14C COMMD1 MEX3A SNRPD2 FANCB ANKIB1 ERBB3 CENPX PXMP4 UBE2I RER1 UBALD1 NMRAL1 GAR1 STRN3 ENAH INAFM2 CLNS1A CHRAC1 NANOS1 STARD9 NUDT21 PPP2R2D BLOC1S1 MAST3 NTMT1 RUNX2 HBM BMPR2 SDHC CHRNG KPNA4 ARHGAP39 HECW2 MBTD1 PLN MRPL23 LPL SH3BGRL LAPTM4B ZNHIT3 ADAMTS9 BCCIP MYO18B RBM34 ITM2A GNL3 MPHOSPH6 ATP11B GIMAP1 TAF10 TRIM54 NOL7 MTUS2 EBF3 DLD HSD3B1 XPO1 XPNPEP2 COMMD7 TJP1 ALDH1L2 SPEG ZBTB1 RCC2 TPI1 CSTA METAP2 OARD1 PDCD5 UCHL5 GHITM HYOU1 GET4 RNF220 MRPS17 ADAMTS18 RFTN2 ANKRD17 PLP1 YWHAH BTG2 USP9X DDX19B ETNK1 NHP2 MTUS1 KDM7A DEPP1 LRRN2 MRPS28 KCNQ1 ATP2C2 NPLOC4 IFNGR1 MYO1B DARS1 TOMM20 PPP3R1 SH3PXD2A ANKRD1 TIMM8A P4HB BTF3L4 TRA2B ARK2C ZP1 GNB4 CFAP210 TET2 TIMM10B SMDT1 ZFC3H1 NPC1 HAPSTR1 RIPOR2 IL17C NAV1 CAPZB PTPRQ THOC7 POMP PROK1 METRNL TMEM65 KCNV1 FUNDC2 MRPL3 HHLA1 FAM107B BTBD7 WDR70 EIF4G1 LONRF3 ACAD9 CCT8 DBNDD1 SPAST AURKAIP1 LARP4B NUP153 PRKAR1B DENR ZMIZ1 PLS3 TMED7 VPS72 GPC3 TAX1BP3 NAA50 RNH1 PSMC2 DAD1 SUGT1 MRPL54 PTPMT1 TMEM223 MDH2 GLRX5 LSM5 ASIC5 SARDH NOL9 KDM3B ABCF2 DNTTIP1 FBRSL1 TRNAU1AP XPO5 HIGD2A BCR PTP4A1 LARP7 APP RCAN1 MBL2 LEPR MACROH2A2 SMNDC1 SORBS2 ID3 CLASP1 MRPS23 FAM110A FARSB POPDC3 SH3KBP1 MDN1 PIN1 TPM4 SELENOK CWC15 MCTS1 RBP1 ALYREF NOTCH2 YDJC SYNE1 ATP5PB NRG1 ZBTB7C SMAP2 SYCP2 COL5A1 BRK1 KGD4 PAPSS2 FRMPD3 HTR1F TCTA COA3 EPRS1 NDUFAB1 RABL6 GNG5 LUC7L2 IL12B RBM24 MACF1 VAPA TIMM17A GOLGA7B PARD3 HIPK3 SAMD4A BYSL EIF1AY VDAC3 LSM7 MRPS26 SETD2 ISCU MRTO4 SEC14L1 GOLM2 TMED2 CCT3 DMD SEC11A NEURL2 SNRNP25 CRIP2 CSNK1G1 TRA2A CRIP1 LRRC20 BNIP3L CCDC28A MFNG CLIC4 EIF4A3 MED9 GABRB2 KCNG1 DGKB PBDC1 PCBP4 LUM MRPL44 GLA PTPRE TMEM33 HHIPL1 WDR1 MRPL48 PSMD3 PGLS NUDT16L1 SLC30A10 CALR NXPH1 ACADL PTPN21 SYNE3 BOLA3 NSD3 ATOX1 MYPN AKAP1 BCLAF1 NOP14 VDAC2 PITPNB HIKESHI PHB2 CAMSAP2 DNAJB2 EXOSC1 CA13 USP3 SELENOS ANGPTL4 SAFB SPTY2D1 MOGAT1 FAM168B DYNC1I2 TNRC6A ARID4A RBM33 GSPT1 CD6 SSTR4 TMOD1 GABRG3 SRSF10 RRS1 SH3BGR CBX1 MYBPC3 OSTC ADAMTS6 SMC3 GPI CDK6 DUSP6 ITPA EIF4EBP1 MDM2 ZNRF1 UBE2F PRR14L SF3B3 NCALD MUC6 CCNYL1 LAMA2 ATRAID ELAVL1 BCL7A TTC1 GRSF1 AP3S2 MICAL1 STRAP LATS1 DAB2 ARSH TUBB6 NLGN1 POP5 UBR5 AP3M1 ZDHHC8 PSMB4 MYLK SCNN1B PPFIA1 PDZRN3 BLVRA SRP14 STAU2 PDCD11 BRD1 REV3L ALOX5AP FAM204A SNRPB2 RRP12 LRATD1 CACNA2D3 FLVCR2 ZBTB42 KCNQ3 HOOK3 MGRN1 USO1 ATG101 ACP1 TRIP12 CHD7 SRP72 SLC25A3 RWDD1 IGF2BP3 TMEM167B TNPO1 PDZK1IP1 MAP1A ZNF106 WDR33 RYR3 UQCR10 CSRNP1 ZNF423 FLT1 USH1C WTAP ZDHHC2 KLHL33 LAMA4 LYSMD2 ZNF488 ANKHD1 NDRG4 MARK1 PLIN1 HSP90AB1 TUBA3E DESI1 PDE6H RFC4 ATP5F1C GPRC5B ETV1 ACVR2A MYMK UQCRC2 POPDC1 VCAN MAP3K7 MRPL34 UBE4A SBNO1 HECTD1 UBE3A UCHL3 GINM1 LZTS3 DST RTN4 RFLNB VLDLR SAMM50 SOD1 MIB1 PDIA6 COL4A6 MID2 SUPT6H SUMO1 FECH ANAPC16 LRIT2 ARPC2 CCDC137 RBM39 SOX13 ACADSB CCDC43 CTNNB1 ARHGEF4 PKIG COPZ1 CDH17 KRT222 ADCY2 ST13 SELENOF SASH1 MTA1 NT5DC2 NR5A2 FBXO11 ACTC1 GARRE1 RRBP1 MYCBP2 NOL4 F2 KLF4 RARS1 PDLIM1 MED10 VGLL2 RAB11B GALNT17 CLDN22 LRRTM1 TLE5 SNX11 IRX1 WNT16 FGD3 MEF2C SPPL2A RBM38 MRPS25 NDUFV2 REEP1 SNAPIN ZNF207 MMP28 NOP58 CDC37 XYLT1 SNRPF WIPF1 TOP2B RSRC2 MORF4L1 NPEPPS MAP1S FOXN2 EPC1 NOLC1 ACYP1 FGF5 MGP RRAS2 OPA1 PUM3 MED6 ECI1 FAM120A COL25A1 GLIPR2 ADK FMR1 SNU13 ANP32E LAMB1 ESF1 UNC45B CDH2 CHST11 SMTNL1 SRL CCNL2 EIF2S1 TXNL1 RAB42 IGFN1 PKP4 ZNF326 MED19 SEC13 BTF3 TAOK1 DNPEP PDSS1 RAI14 NREP PSMD6 UCHL1 CRYAA RPRML WBP11 XKR6 CHKA MDH1 CASP3 NPAS4 MOB4 DPYSL2 CYRIB EFNA5 BRIX1 CHTOP CUL4B UBE2G1 PSMD12 ADAMTS20 FOXI2 KIFBP CDKN1B TIMM13 IPO5 LARS1 PPM1B NEXN ESRP2 SRSF7 G0S2 ADGB EMC6 OGA THBD SRP19 NDUFA1 CHCHD7 RAB10 HES4 TNFRSF14 RRP1B ARCN1 TMEM238 PRPS1 RNASEK CHST7 TMED5 MMP2 FYN PUM2 MLIP MICOS13 MFHAS1 DDIT4 MTPN NEDD8 ZNF622 ANKRD13A EMG1 KLHL21 TMED3 ARL5A UBR7 YWHAQ ARHGAP5 PPID MICAL2 IGBP1 MPHOSPH10 PPM1K
Column: 12864_2025_11363_MOESM4_ESM.xlsx-TC-GeneID

Genes (167): TAF15 IDH2 AHCY SSB QPRT IPO5 SNRPG C1QBP HSPE1 UQCRH ATP5F1B LMNB2 YWHAB CLNS1A OXCT1 PLXNA1 STAU1 KCTD2 JAM3 ST6GAL2 FECH ATP5MC2 PKIG BHMT CHRNA1 GPD1L NOLC1 NSG1 UQCR10 JPT2 UCHL1 DKC1 NAA50 TMSB15B HSPA9 EIF5A2 GPD2 SMARCE1 TUBAL3 FKBP1C HSPD1 EIF5B NES TOMM6 DMGDH NIP7 MDH2 TRAP1 TMEM169 SMARCC1 BEAN1 SMDT1 ILF2 FAF1 ACAD9 ATP5PB BIN1 RALGPS2 DBN1 CCT7 HIGD2A VDAC3 ATAD3A UQCR11 WIPF1 BPNT2 MAGOH NAA15 SNRPD2 CCT6A MED6 MYO1B PARP1 PA2G4 ACAT1 CAMTA1 STMN1 FAM107B TIMM8A ALOX5AP TTL RUVBL1 PPA1 MED29 ERH IMPDH2 ADK TOMM70 ABCF2 CCT5 CEBPD CNOT9 FKBP3 KCNK13 UQCRFS1 PLS3 FNTB MRPL3 NDUFA10 MAP2K2 INTS13 DENR UBAC1 PARVB NONO CCT8 ATP5MC1 CELF1 SNU13 MRPL41 EIF4EBP1 RANBP1 NUF2 ST13 GPC1 MID1 SVIL TTYH2 TNFRSF14 SNRPE HSP90AB1 FRY TIPE3 SNRPF LAP3 NPM3 SNRPD1 ETFA CRYAB SEPTIN9 PSMA6 AP3M1 CNR1 PDGFD NUTF2 CNOT7 BZW2 LRPPRC MRPL12 EYA2 XYLT1 LMNB1 NHP2 NDUFA8 PENK ACADSB POLR2E DNAJC7 NUDT16L1 PTPMT1 DNAJC2 ARHGAP32 CCT2 OLA1 MRAS MRPL55 TTC27 MRPS31 MYL4 IDH3A TMEM258 COX5A HNRNPM NDUFB6 PHB1 MRPL28 CASP3
Column: 12864_2025_11363_MOESM5_ESM.xlsx-DH-GeneID

Genes (64): MYOG LARP4B FRMD3 TOMM70 FRMD4B NIP7 COL4A1 DMGDH ATOH8 CNR1 RBM38 KCNH6 RNH1 G0S2 GNRH1 WIPF1 AMPD3 NUDT16L1 HSP90AB1 RBM24 PSMC3 FAM107B TIPE3 CASZ1 CFL2 MICAL2 RALGPS2 CDKN1B PLS3 GNMT PLXNA1 KCNK13 ALPK3 ACTC1 PKIG ADAMTS2 ZBTB18 C1QBP AHCY CRYAB SETD7 SVIL JAM3 SEMA6B HSPB8 CHRNA1 MYMK HSPD1 BHMT EIF4EBP1 SEPTIN9 MGP ACAD9 PRKCQ MYBPH CADM1 UNC45B MAP1A MEGF10 MAP2K2 AKAP6 GPI TRIM55 DNAJC7
Column: 12864_2025_11363_MOESM5_ESM.xlsx-TC-GeneID

Genes (287): KIF26A AKR1D1 SUMO1 CTSH TPST1 CMPK1 BDH2 IRAK2 SRC PSAP RPS3 SLC25A6 SLC30A4 CA9 BMPER DHFR ITGB5 CTTNBP2NL NT5M DNAJC3 ATOH8 GNG5 CEP19 BMP6 SESTD1 DCXR XPA PELO MGARP NAPA COPS9 RILPL2 PRDX4 IGFBP2 STK38L TMEM119 RPLP2 RAB11A HPRT1 ADCYAP1R1 RPL22 CHST11 CAST NRBF2 SLCO2B1 HEXB RAC3 ARPC5 NPNT FGF14 RPL18A CDKN1B SLC35B2 ORMDL1 SERPINE2 PPIB GORASP2 KLHL24 KALRN BLOC1S5 VAMP3 TMBIM6 RBMS3 RDX FKBP1B SRP9 NDP MSRA KCNAB1 GGT7 STOM TST PCP4 RPGRIP1L CASTOR1 RUNX3 LGMN SKP1 LAMP2 PCBP4 CALCOCO2 KCNA1 USB1 CFAP20 ZNF706 SRI RAB33B ATG13 ARHGDIB ENTPD3 TWSG1 HOXA7 EIF3M ZBTB46 OTUD3 ANTXRL SIRT5 SLC31A1 DDRGK1 RPL11 HM13 SEPHS1 SYBU SNX12 RPL39 SELENOK GNAI2 NR1H3 RPL24 PTN NDFIP1 ATL1 RIC8A CAMK1 EPHA3 PRKAR1B ROMO1 IDNK HEY2 UBC PCYOX1 SLAMF8 HNRNPA1 ESD DPYSL4 TCF7 LRP4 ARL6IP5 ASRGL1 PLOD1 CLN6 ATP1B3 TLE5 PAM16 PDE4D ACADL SLC19A1 POFUT3 PYCR1 PRKCQ NUS1 ALDH3A2 TYW5 GPC1 SLC27A4 GAPDH ASIC2 WNT2B GLO1 TRIB2 FRMD6 AK3 BLOC1S1 ARHGDIA SPRED1 KATNB1 CALML4 TMOD3 RPSA RAP2B CENPV ENPP4 SLC25A20 FASTKD5 RAB26 GPI USP6NL TMED2 LUM PBX1 TGFB1 BCAR1 IDUA TPT1 ACVR1 TMEM59 HOXB2 CRTAP DHRS4 CBR1 ARL5B LEF1 PTGFR SLC6A1 OSTN NAP1L1 RAB5A TXN CTSA SLC25A37 UNC5D TRPC3 RAB1B SYT4 MGST1 TIPE3 SLITRK6 TUSC2 SEC13 LAMB1 P3H1 LMO7 DYNLRB1 MTARC1 SCCPDH MEIS2 CMPK2 HASPIN GMDS SYNGR1 MTPN EEF1D SEMA5A SLC6A15 ARL1 OPN3 BANF1 ENOX1 ODC1 CIB1 ATOX1 SPIRE1 TSPAN6 CTH CSNK2A2 OARD1 GOLPH3 ACAA2 SEC61B ZNF593 SUPT5H TMEM14C MPL QPCT IRX1 BLOC1S6 GNAQ TMEM208 SSR1 SEPTIN7 MDFIC WASL PDGFD CYREN RPIA CERT1 RWDD3 RACK1 RRAS2 NKD1 UQCRQ HRH1 PTCH2 DNASE1L3 CEBPG LRPAP1 AQP3 FGFR1 SLC39A13 CAP1 MGAT2 ARF1 CNPY2 CRLS1 EIF5A2 HDAC9 FBXO45 CLSTN1 UBE2E1 RHOA JMJD8 TOMM20 NDUFS4 TMED10 RALB CTBP1 DTX1 GPX4 NDUFAF5 IDH1 EIF3D TRIL FBXO7 FKBP1C IFT20 MMP2 CALD1
Column: 12864_2025_11363_MOESM6_ESM.xlsx-Module_3-Gene

Genes (136): JARID2 ERN2 HTR2A PKIA SIDT1 PLK2 PCDH17 PAPPA2 CHAF1B MAPK8IP3 MAP1A CACNB2 ZSWIM8 PCGF3 HSD17B7 EZH1 SLC38A2 KANSL1L MT-ND1 POLG2 SCN8A TNFSF11 MAPK11 ST14 PRPF39 TRIM54 SYNPO2L PPP1R16B KIFC3 NPHP3 KCNC1 NBAS TENM2 PRMT8 ENPP3 DES BATF CCDC39 TEX14 MTCL1 NBEAL2 CREB3L3 APOBEC2 SH3PXD2A GOLGB1 CEP250 AMPD3 NFX1 UBR1 CAMK2B ASAP3 MIA3 ARHGAP21 DGKQ GATM SMG6 HK2 KLHL40 COL9A3 MEPCE DCT ADAMTS20 LIPG TBX20 INTS6L DNAJA4 ATP8B1 RHAG EGR3 PLEKHM1 CROCC CAMKV PIK3C2G MAPT NEUROG1 PAXBP1 ROBO3 G0S2 RALGPS1 CNN1 NEUROD6 POLA2 ATG16L1 UNC13B MYH7 COL20A1 GRIN3B CAPN3 RNF6 BMAL2 FCRL4 POLR3G HSP90AA1 HOXD3 OTULIN GRIN2C ZBTB7A TOB2 KLHL41 PDXDC1 SYNM DPP4 MIOS ADAM19 PLXNA2 RBM24 BAZ2A H1-0 ARHGEF5 CELSR1 PHF19 IL36R TMEM107 DNAJC5B ASH1L TUT7 IGFBP3 EPHB1 ACTN2 MYOG TMOD1 MID2 TNNC1 SLC37A1 CACNA1D PDE4C POSTN TNNT1 ARHGAP25 FSHR CFAP54 ARX OSMR ARFGEF1 SYNE2 MAT1A
Column: 12864_2025_11363_MOESM7_ESM.xlsx-Module_4-Gene

Genes (90): ITGA4 MDK SURF6 LMNB2 IGF2BP3 NUTF2 ADSS2 SNRPG SMARCC1 CCT6A HIGD2A ENAH CYP51A1 SNRPF LDHB CA10 STMN1 NELL2 TMEM132C DPYSL3 FKBP4 PARVB NUCKS1 C1QBP TCF12 ARL4C BIRC5 H2AZ2 THOP1 ALDH1A2 UQCRH HMGN5 ANP32B KIF15 CCT8 CCT2 NOLC1 TOMM6 NASP PARP1 LIMD2 BID NONO HMGB3 ACAT1 ERH CBX5 YWHAE TRIL SNRPD1 CRABP2 PBK SQLE NUDT16L1 ATP5MC3 ATP5MG HNRNPAB HMGB1 MEX3A CKS1B NOP58 MIF ATAD3A CRABP1 FSCN1 COL26A1 HNRNPM TTYH3 CCT7 GJA1 CHAD ATP5MC2 KNSTRN HSPD1 DBN1 TMSB15B JPT2 NHP2 UQCR10 NIP7 TIMCC PA2G4 SET BASP1 GPC4 MBD3 CCT5 ST3GAL1 FBN3 SNRPD2
Column: 12864_2025_11363_MOESM9_ESM.xlsx-DH-GeneID

Genes (16): APOA1 TMSB15B BASP1 STMN1 ROBO2 FMOD FMO3 ZBTB32 CRABP1 MEX3A NES MGP CHAD PCOLCE2 NELL2 ITGBL1
Column: 12864_2025_11363_MOESM9_ESM.xlsx-TC-GeneID

Genes (67): PDGFB SEMA3C DLL1 JAG2 PTN COL9A1 COL6A1 PDGFD COL4A2 WNT11 HBEGF THBS2 LRRC4C CADM1 MPZL1 SEMA5B THBS4 DLL4 COL9A3 THBS1 LAMA5 FN1 PROS1 COL2A1 NAMPT COL6A2 SEMA3F TNC COL6A3 EGF LAMB1 LAMC1 COL1A2 PSAP SEMA6D WNT5A HSPG2 PDGFA SEMA6B TGFB3 FGF7 BMP2 CDH2 JAG1 MDK ANGPTL1 CDH5 FGF18 NCAM1 SEMA3D BMP7 LAMA4 PECAM1 PDGFC COL4A1 TGFB2 AGRN IGF2 JAM3 ANGPTL4 SEMA3A SEMA6A ESAM POSTN EFNB1 LAMA2 COL4A6
Column: 12864_2025_11363_MOESM10_ESM.xlsx-E10-Ligand

Genes (42): INSR SDC1 FGFR1 IGF1R TYRO3 SDC4 PDGFRB FZD4 FZD9 PECAM1 FZD1 NOTCH1 PLXNA1 CADM1 EGFR FGFR4 SDC2 EPHB3 CDH11 EPHB2 EPHA4 PDGFRA ESAM LRP1 EPHB1 GPR37L1 CDH5 NCAM1 NTNG1 JAM3 MPZL1 NOTCH2 MCAM PLXNA2 SDC3 PTPRZ1 PLXND1 CD44 DAG1 CD47 CDH2 FZD2
Column: 12864_2025_11363_MOESM10_ESM.xlsx-E10-Receptor

Genes (18): EGF PSAP NAMPT AGRN PECAM1 F11R PTN FN1 SEMA3B CDH5 NCAM1 IGF1 MPZ ESAM ERBB2 CHDH PROS1 THBS1
Column: 12864_2025_11363_MOESM10_ESM.xlsx-E10-Pathway_name

Genes (70): COL6A1 CXCL12 DLL4 FGF8 NCAM1 PDGFC PECAM1 IGF2 FGF18 TNC FGF7 SEMA6B SEMA6A LAMB2 COL4A1 SEMA3C THBS4 CDH2 COL6A2 PGF EFNB1 SEMA3D ANGPTL1 BMP5 ESAM DLL1 CHAD SEMA6D WNT5A WNT5B LAMA3 THBS2 JAG2 HSPG2 COL9A3 LAMA5 THBS1 LAMA2 LAMC1 COMP PDGFA COL1A2 FN1 LAMA4 ANGPTL4 BMP4 HBEGF COL2A1 VEGFA BMP2 PDGFB JAG1 JAM3 COL9A1 PTN NAMPT SEMA5B CDH5 COL6A3 COL4A6 CDH4 SEMA5A LAMB1 COL4A2 AGRN MPZL1 CADM1 PSAP BMP6 MDK
Column: 12864_2025_11363_MOESM10_ESM.xlsx-E14-Ligand

Genes (40): FGFR4 FZD4 CDH11 PLXNA2 FGFR1 CXCR4 EGFR EPHB1 GPR37L1 CD44 FLT1 EPHB2 NOTCH1 PECAM1 PTPRZ1 CDH4 JAM3 DAG1 IGF1R CDH2 FZD2 MCAM CD47 NCAM1 LRP1 SDC3 PLXNA1 CDH5 EPHB3 INSR PDGFRA MPZL1 KDR PLXND1 NCAM2 CADM1 SDC1 NOTCH2 ESAM SDC2
Column: 12864_2025_11363_MOESM10_ESM.xlsx-E14-Receptor

Genes (18): THBS1 FN1 SEMA3B MPZ CDH5 ESAM NAMPT VEGFA PSAP PECAM1 NCAM1 CHAD AGRN CHDH PTN EGF IGF1 F11R
Column: 12864_2025_11363_MOESM10_ESM.xlsx-E14-Pathway_name

Genes (68): CHAD COL4A6 NAMPT COL9A3 COL6A1 HSPG2 PDGFD CDH5 PROS1 PDGFC COL6A3 SEMA3A PECAM1 CDH2 COL1A2 THBS4 COL2A1 SEMA3C PDGFB SEMA7A LAMC1 COL6A2 COL4A1 JAM3 PSAP SEMA6B GAS6 MDK WNT5A LAMB2 SEMA5A LAMA3 THBS1 COL4A2 SEMA5B SEMA3D JAG1 JAG2 BMP2 CADM1 PDGFA COMP THBS2 BMP6 BMP4 WNT11 SEMA6A LAMA5 ANGPTL4 AGRN LAMA4 TNC LAMB1 HBEGF FN1 SEMA6D BTC IGF2 ESAM NCAM1 DLK1 LAMA2 FGF7 ADIPOQ WNT5B RARRES2 EFNB1 MPZL1
Column: 12864_2025_11363_MOESM10_ESM.xlsx-E18-Ligand

Genes (41): SDC2 FGFR2 PDGFRA EPHB1 FZD1 ALK PLXNA1 FGFR1 JAM3 PLXNA2 PECAM1 EPHB3 LRP1 ESAM CD47 NOTCH2 PDGFRB FZD2 TYRO3 INSR CDH2 EPHB2 CDH5 GPR37L1 NOTCH1 DAG1 PTPRZ1 CD44 EGFR CADM1 EPHA4 NCAM2 CDH11 MCAM NCAM1 IGF1R MPZL1 PLXND1 CMKLR2 MERTK ADIPOR2
Column: 12864_2025_11363_MOESM10_ESM.xlsx-E18-Receptor

Paper: PMC11854108
